Source: Rummagene, which extracts columns of genes from supplementary tables. Genes are given as human symbols even where the study used another organism, and not in the table's order.

Genes (7): IGFBP5, FOSL1, CDK4, LOXL2, IGFBP3, IGFBP7, OAZ1
Column: 1465-9921-7-32.nxml--HUGO_ID
Caption: observed by qPCR regarding IGFBP-5, IGFBP-rP2 and -rP4, FOSL1, LOXL2, OAZ1 and CDK4 (Table **3**)  Results of gene expression analysisIGFBP-3IGFBP-5IGFBP-rP1 (IGFBP-7)IGFBP-rP2 (CTGF)IGFBP-rP4 (Cyr61)LOXL2OAZ1FOSL1CDK4

Genes (6): CDK4, IGFBP5, LOXL2, IGFBP3, FOSL1, OAZ1
Column: 1465-9921-7-32.nxml--Target_gene

Paper: PMC1435750
